Source: Rummagene, which extracts columns of genes from supplementary tables. Genes are given as human symbols even where the study used another organism, and not in the table's order.

Genes (4): GCLM, HMOX1, NFE2L2, NQO1
Column: 41467_2022_31755_MOESM4_ESM.xlsx-Fig_3-Panel_b

Genes (14): AFF4, ATF4, ATF6, GCLM, HMOX1, HSPA5, HSPA9, ITPR2, MFN2, NFE2L2, NQO1, PACS2, SIGMAR1, XBP1
Column: 41467_2022_31755_MOESM4_ESM.xlsx-sup_5-Panel_a

Paper: PMC9276759
